Gene lists read by software from the paper's tables and supplementary files (Rummagene). Names were converted to human gene symbols, whatever the organism studied; row order is not kept.

Genes (5): HDAC2, HDAC3, HDAC4, HDAC5, HDAC6
Column: 41598_2022_22773_MOESM1_ESM.pdf-0-Donor
Caption: stroma and tumor nest of patients with oral squamous cell carcinoma (OSCC) (Supplementary Fig. **S1**)  Supplementary Information

Paper: PMC9755268
